Source: Rummagene, which extracts columns of genes from supplementary tables. Genes are given as human symbols even where the study used another organism, and not in the table's order.

Genes (7): PDK1, ALCAM, F13B, ZBTB41, STAC, PHACTR2, SLC25A36
Column: v1.xml-Table_3-Unnamed_9

Paper: PMC3764461
